Paper: PMC5396343
Gene lists read by software from the paper's tables and supplementary files (Rummagene). Names were converted to human gene symbols, whatever the organism studied; row order is not kept.

Column: PMIC-17-na-s009.xls-Merged-Unnamed_18
Caption: Table‐S1‐S2  Click here for additional data file
Genes (1612): SLAMF8, ZBTB2, SLX9, UBLCP1, JUND, FCHO1, NLRX1, EYA3, LRBA, HNRNPA0, SGF29, QNG1, FDXR, RIN3, ARL1, PLIN3, NAAA, PNPLA4, SMARCB1, BCAT1, NXT1, PDRG1, UTP20, TXNDC12, TOR3A, PPP2R5A, PTPRE, ZNF808, CC2D1B, ACTG1, TIPE1, SPEN, PRKAG2, MPST, VAMP7, RCC1L, KAT7, SUPT16H, HACD2, UBE2R2, TES, MAP4, PRKCB, HAUS5, PIGU, C8orf82, SP2, WDR74, ZMAT3, NOMO2, RRP7A, WDR43, CDK12, MTURN, FOXRED1, PIP4K2C, HCFC1, HCK, H2BC21, RIF1, STX7, RBM22, H1-3, BRF2, RFXAP, ARMC5, C3orf38, MIPEP, CHML, ARID1B, CLINT1, HACD4, HACL1, NUDT14, HOXA10, LRRC40, RBM4, ERI3, MED30, C2orf76, CKS2, PDE4D, XXYLT1, IRAK1, CFAP410, DCTPP1, YME1L1, CKAP5, TRIM56, SERGEF, GNE, CUL5, EXOC7, POLE2, RNF169, UBR5, ATP6V0C, MAN1A2, INTS8, ZNF460, GPKOW, ANKRD36, MAPK1IP1L, PYCARD, IKBIP, CYBC1, GLRX3, DRG1, GNG5, HNRNPDL, ST3GAL4, GOPC, ERCC1, MRPL20, NUP153, HELLS, INCENP, GTPBP3, MAP7D1, ECHS1, ASPH, SKA3, ITPR1, SDHD, SLC44A1, LXN, PTER, UBASH3B, KLHDC2, POLR2L, GATAD2A, MAT2B, VGLL4, RLIM, BAG1, APAF1, ATP5IF1, ELP2, RPS15, KIF20A, SUCLA2, CBX1, PFKFB4, CARM1, ZDHHC13, MZT1, USP5, HDAC7, VIRMA, INIP, SAP30BP, CLTCL1, PURB, STXBP2, DYNC1H1, STMN3, NKIRAS2, ATL3, NUP188, DNMBP, CHAMP1, MRPS31, CTBP1, ZNF414, HLCS, CBX2, ADAR, PIGBOS1, MRPL54, NOL6, TPM1, KLHL6, POMK, YBX3, NUP214, KIFBP, BRI3BP, CCNQ, RBM25, FAM168B, IER3IP1, ROMO1, PPIA, ESS2, MACROD1, PEX14, C1orf50, GXYLT1, BMP2K, HSPA14, PRKRA, RNF187, RPRD2, NOP10, JOSD2, VASH1, TRIAP1, TRAF2, TASOR, TBC1D17, VPS37A, INTS3, ARID1A, VPS13C, PARN, ASNSD1, RCOR1, PRC1, DDX56, INPP5D, MCRIP2, CRNKL1, MKRN2, PLEKHF2, ABI3, DCAF16, LRRC58, LSM1, IGF2BP3, KIAA0930, SHOC2, H3C1, SYNRG, UAP1, TUBB, RAP1GAP2, ACP1, WDR4, RBBP5, CNOT7, LENG1, NOLC1, SYPL1, HARS1, INTS5, DMBT1, GIPC3, NUP98, PNPT1, GLS, NMRK1, CENPN, POU2F1, SLC3A2, GTF2H5, ESF1, TIMM22, SLC33A2, CA13, KLF16, UBA1, FDPS, MEAF6, CARMIL2, ATXN2L, RAMAC, MICU1, ACTR5, MRPS35, H1-2, VHL, STX6, ENY2, TMEM65, ESAM, TPM4, TSLIG2, TIMM8A, HINT1, LDB1, HINT3, SON, COMMD3-BMI1, BOLA1, PKN2, RIT1, KHDRBS1, CYB5A, SZRD1, HTATIP2, ATXN7L3B, SLC35B2, UBAP1, YOD1, PLCB3, OTULIN, PRXL2A, SAFB2, NOM1, YPEL5, TSR1, TRAP1, MACC1, POLR2G, CPOX, DFFA, PAF1, MRPL46, DOCK8, RBM26, DESI1, PUF60, MRPL43, ARL10, PRSS3, ACTBL2, TBC1D10C, RBM45, ADGRV1, PACS2, RPS6KA1, NUBP1, SLC25A26, ZFC3H1, ZC3H14, PDHX, DHRS9, GYG1, ITGAV, H3-7, CHD1, TRAF5, MECP2, USF2, THRAP3, CDK5RAP3, OGFR, ACTB, ACAP1, TIMM10, PGP, TIPE2, AP2A1, C19orf33, TIMELESS, PHACTR4, CNOT10, RBM14, SPAST, YTHDC1, MID1IP1, RFXANK, TEX10, ENDOD1, SDE2, MTRR, RPUSD3, ALCAM, USP24, TMEM209, ATP2B3, SESN2, NUDT19, CMYA5, PTPRC, LAP3, NUDT15, MIMS2, RIOX2, HAUS8, FIP1L1, PNKD, TNFRSF18, NDUFAF4, C9orf40, PTGES3, BRAT1, RFLNB, DCAF1, DECR1, CASTOR2, DOCK10, RAB12, PPTC7, CYTH1, MCRS1, COQ6, IMPA2, PRPF40A, KCMF1, TTC33, LYL1, WDR44, PAPOLG, POLR1D, ARK2N, RASSF4, CBX3, ARMC10, REXO2, CTSS, CLEC12A, BCLAF1, GINS1, SNX27, CRTC3, PITPNB, NUDT9, MCMBP, USP34, CDIPT, HMOX2, LAS1L, PYM1, GNAI3, MPV17L2, CSNK1A1, RPS2, STXBP5, PIP5K1A, RAD51D, CYB5R3, CSE1L, EWSR1, TNFSF14, GFM1, RLIG1, BMS1, NDUFS4, GEMIN2, FIS1, GLOD4, STAB1, CBX8, EXOC8, SUPT6H, KYAT3, F8A1, UPRT, CENPI, NFATC2, DBNL, CCND2, NANP, TPM3, UBXN2A, ACOT9, DCTN3, NAF1, DPH7, STRBP, SMARCA4, BUB3, NEGR1, XPO6, GLCCI1, GFM2, UBA7, IMP3, ZBTB33, ZRANB2, ABHD11, GFPT1, CUEDC2, SCARB2, ARFIP1, ARID3A, SNX20, ZMIZ2, EPN1, MED23, DOP1B, RAB5IF, TBC1D15, RASA3, EIF4H, USP22, RAB33A, URI1, CAMK2D, DBR1, TMED4, PABPN1, POLR3K, ZNHIT6, BOD1L1, RBBP6, GTF3C1, AP1B1, PKN1, RPP25, MTAP, CLTA, IFITM2, PCBP2, GK, CNOT8, CHORDC1, OSGIN1, INTS14, PEF1, MTX1, DHX9, COMMD7, LRRC59, BAZ1A, ITCH, TLE3, RPP25L, HPDL, PLGRKT, ATP2B4, PUSL1, FPGS, COX15, FEM1A, SERF2, RYBP, ODC1, CBL, TEFM, API5, RASSF2, TMEM102, ATG4B, S100P, RPS12, PARS2, STXBP3, PDPK1, BUD13, OGFOD2, SCGB2A1, TMEM179B, TUBA4A, PBRM1, SNX18, SNRPD2, MBD4, DIS3L, FAM168A, NDUFB8, ABHD3, RPS25, TMEM259, EXOC3, SLC25A30, C1orf52, FEM1B, EDARADD, FAH, HNRNPC, FUCA1, BCL7A, TNPO1, BAZ1B, SINHCAF, TRIP13, UBR4, CHCHD1, GSR, PEBP1, DNAJC11, STX16, CMTR1, HMBS, WIPI2, RCL1, SOWAHD, CELF1, NELFCD, RPF1, AIMP2, PRPF39, SVBP, ACTN4, NENF, MTO1, SH3BGRL2, COA6, DNAJC17, MBNL1, COX19, PPIP5K2, ATP2A2, GYS1, TRIP10, THOC6, PANK3, SEC22B, FBXO3, ANKRD27, OSBPL8, BATF, PTBP3, C4orf46, H3C15, TMEM126B, SDR39U1, NFU1, PPP6R1, PEX11B, MLYCD, ABRAXAS2, HNRNPR, DYNC1I2, CARS2, TOR1AIP1, IKBKE, NPRL2, MEF2A, RSF1, TRMT2A, TTK, ZNF773, ARMC6, PLEC, TADA1, GLB1, BIRC5, BIN3, TRAF6, POLR1F, SMC1B, RBFA, HARS2, ENGASE, RIC8A, MRPL35, ITSN2, BCKDK, GLRX5, ALKBH7, DYRK1A, NFKB2, H1-5, AP5Z1, MTX3, EMC6, MOCS3, ARL3, SF1, UEVLD, UTP14A, RNF25, TMEM147, SP110, TIMM29, SPC25, BOLA3, CMTM6, SMPD4, KPNA4, RPP14, UQCC5, LYN, OSBPL9, ELF1, NOL9, FUOM, IWS1, HNRNPH3, HSBP1, TBL1X, HSPE1-MOB4, KCTD5, NCBP2AS2, MRPL53, RAB5A, SBNO1, GNAS, EPB41L2, SYS1, CCDC86, CEBPG, SAP130, ABHD10, RBX1, EP400, CLTC, ITM2A, UBE4B, ITGA2, NME2, FBLL1, VTI1A, SYNGR1, ZC4H2, CHMP4B, FUT4, ALYREF, SSBP2, RAG2, CHD3, PAK1IP1, ACBD7, POMP, PHF20L1, RRS1, SPTBN5, MPG, ZZEF1, CTU1, CRIPT, TMPO, OXA1L, BLOC1S1, RGS10, DNLZ, TSPAN14, UBAP2L, CCNDBP1, GDI2, FUNDC2, PDCD2L, DUSP12, CCDC90B, OXSM, PGM2L1, HVCN1, BTF3L4, FLAD1, GATAD1, RMND5A, PCCA, PRPF19, SLC35A4, FAAH, RBCK1, CRELD2, CEBPA, FH, CLPB, PRMT9, CALML3, PTK2, HHEX, TRNT1, MSTO1, TOMM6, NELFB, UBE2G1, TSTD1, NAA40, CCDC146, MFAP1, PPP4R3B, MALT1, CCDC127, MED31, RUFY3, CDCA7L, COA7, SCAF4, EFTUD2, MKKS, LSM14A, TRMT11, LUZP1, CETN2, INTS7, CNPY2, CREM, ARHGAP17, TCAF1, MED9, RPP40, DPH5, HM13, ABCD1, XPNPEP1, OSGEP, ARL2BP, ARFRP1, CTSA, BLOC1S3, NCOA7, NSMCE3, IPO9, KIF15, TBC1D7, TOMM40L, SGK3, RPS6KB1, THTPA, STEEP1, PAG1, FBXW9, TRMT5, MRPS24, P3H1, GPN2, NKAPD1, TBC1D23, BANK1, MAP1S, FNBP1, OVCA2, DSG1, EIF2D, POGZ, NAP1L1, PECAM1, GGA2, HMGCR, RBM42, CAPRIN1, TMEM167A, RPA1, CUL4B, SCYL1, SCLY, MACROH2A1, HSF1, PABIR2, TBCC, TBC1D24, FAM241A, NT5DC3, MCU, KIF21A, ZC3HAV1L, RBFOX2, RBMY1A1, NXN, AGO2, SLC27A1, PTRHD1, MIEF1, TMEM186, TMPPE, EI24, COG4, SAMM50, ECD, NIPSNAP3B, PLCB2, UNC45A, GSE1, COQ4, INTS9, CCDC85B, EIF2AK2, RAP1GDS1, CDAN1, UGP2, ATP5MK, ALDH16A1, INTS10, CCNL1, FASTKD2, COIL, USP9X, PRADC1, AMMECR1, SURF1, MT-ATP6, FBXW2, ARAP1, NACAD, PDAP1, S100PBP, DCAF5, ATRIP, OXR1, EXOSC6, SPINDOC, INTS6, TSEN54, GPX4, UMPS, VAC14, MTA1, GM2A, ERO1A, HDAC2, TAF7, LYSMD2, CCPG1, SEC31A, XRCC2, PRRC2C, SRRM1, RPN2, ZBTB16, DSN1, SCO2, ACADVL, PDCL, TMEM161A, SGPL1, PDSS2, AHCYL2, PHF14, MYL12B, BTF3, GTF3C3, ARHGAP15, G6PC2, SYTL1, YWHAB, NGDN, BTD, GPHRA, HPF1, SMAP1, MASTL, NDST4, CD82, PM20D2, GLO1, ZNF622, FMNL1, ALG5, RNPEPL1, LRRC8E, SNAPIN, TNPO3, ZDHHC6, HNRNPA3, RSBN1L, ALG14, TUBAL3, TMX4, KRT6B, OTUD5, UBE2V1, HIRIP3, NDC1, SESN1, GOLGA3, RAPGEF6, UBE3A, TUFM, PTPRCAP, HLA-C, S100A4, GANAB, LGALS9, DMAC1, RPRD1B, ATAD3A, GNB5, REL, CD99, SLC25A40, CENPU, TEX13A, AP5S1, POLR1B, KLHDC4, PRELID3B, HADHB, TRIM27, DNAJC2, CDH2, NDUFV1, KTN1, ZNF384, RBBP4, RBPMS, PREPL, UBE2F, PLEKHG4, GPR161, MIF, HUWE1, NTHL1, TERF2IP, FAM120A, TENT2, MSMO1, BAX, KMT2A, RHOT1, BACC1, NVL, KIF2A, PHKG2, IL32, CUTA, CCDC117, H1-10, TMEM35B, SPOUT1, UCK1, AP2M1, BPIFA1, TGFBRAP1, OSGEPL1, PIGP, CHTOP, PAXX, TAB2, MYLK, TATDN3, SRM, ADD1, CDYL, ABRACL, PRPF8, GPR180, NUP210, TRIM71, ANP32E, C1orf174, INPP5B, SLK, HNRNPM, ARHGAP11A, GGA1, POLR3H, HSDL1, DNM1L, MRRF, NSD3, ACAT1, USP28, FOXP4, DAP3, MESD, FLNB, ALDH18A1, NOC4L, WHR1, DCP1A, PDCD2, TLN1, IRF2BP2, TBC1D22B, SLC38A2, PHKB, SMDT1, OS9, SERPINB3, AATF, RGS1, PIP, NUP50, HERC4, KLC4, MED19, SNTB1, EGLN1, PRORP, TRA2A, MAPDA, KRT2, NMNAT3, BLOC1S4, SDHAF1, OSBPL3, PRPF38A, MYL6, SVIP, RRP36, VRK3, TUBB6, UNC13D, AARS2, ULK3, GPD2, NRBF2, GNL3, IFIT1, HNRNPUL1, QKI, WRNIP1, IKZF1, EXOG, SUMF1, MEA1, KDM2A, CTSG, VAMP4, DHDDS, ERP44, ASH1L, TTC32, TRAPPC2L, MRPL33, LYPLA1, PALM2AKAP2, KIF20B, PHF3, TUBA1A, STAM, SMIM20, C11orf68, ZFYVE1, DAB2, NUDT2, DLGAP4, CASP6, CCAR1, TRA2B, TAF12, ZNF512, TENT5C, PHLPP1, PPP3CA, OCIAD2, UNCX, RPS18, PI4KB, GPX1, TMCO1, VAPA, SMARCA2, TTC5, PKHD1, TSLIG3B, TNFAIP8, ZNF362, SSBP3, PRMT6, FBXL18, NUP54, GGACT, ISG20L2, TACC1, H2AC21, RSRC1, SCAMP4, MAPK11, GID8, CDC45, MVB12A, STAT2, PDHB, RRBP1, C1D, PDIA6, PRDX3, TAF11, PDILT, GYPC, PLSCR1, CRLF3, SRSF10, IRF2BPL, FDX1, TSC2, RAB43, PSMG1, ANXA11, PRKAR2A, GSPT1, EID1, HAGHL, ACSL4, PRKAG1, GMPR, POLE4, IMPACT, NAXE, CARS1, COMMD8, DCAF11, NEDD4L, MRPL41, DAXX, TMLHE, SHC1, RBPJ, ANKRD16, NCKIPSD, PPP6R2, SPINK2, SCFD2, NDUFAF2, UBALD2, NUSAP1, NUP85, CNOT1, HLA-A, LRIF1, EEF1D, EMC1, CKAP2, PINX1, TARBP1, PMS1, RXRA, ERC1, PHKA2, TIAL1, CASP10, RFC1, XPC, USP47, GIPC2, CHAC2, SMAD2, ERMAP, PPFIA1, DPYD, NDUFB7, METAP1D, MBD3, TXLNA, ATF3, SRSF7, PSIP1, RASSF1, RAB22A, WBP4, GPHN, ORMDL3, CRKL, IRF5, LRSAM1, NSUN6, STK10, NEDD8-MDP1, CLASP1, BYSL, RRAGB, IFI16, EEF1A1, CCDC71L, VPS8, STT3B, DUSP23, POFUT2, ARRB1, C14orf119, SF3B6, GAPDH, EMC10, URB1, ADA, FUT8, HMGN2, LIMS1, SUN1, NOL11, CSTF2T, UTP23, PHF6, IGBP1, RAB34, HIP1, RAB3GAP2, RAD23A, DEPTOR, ECI2, CAMK2G, RNF20, UCHL5, MSRA, MRPS26, LEF1, PMS2, EIF4G1, MICOS13, MAN2C1, RNF115, PCGF5, RHOT2, FAU, ZCCHC10, SETDB1, NUDT3, BLVRA, DTD2, SDF4, URGCP, SRRT, HSPA8, EMC3, CASP1, TCEAL1, CCNA2, SPAG9, MALSU1, TRIM23, CARD16, PSMG2, EIF4EBP1, NR3C1, LSM6, YIF1B, SUGT1, ZFAND6, SCP2, IGF2BP2, APRT, DNM2, PRKCSH, LAGE3, IST1, SP1, APP, LGALS12, TAPBP, SRXN1, TMEM160, ARFIP2, ANAPC2, UFC1, FSAF1, PALLD, ARHGAP19, SF3B5, SFN, XPNPEP3, MRPL48, RBM10, TOP2B, UQCR11, ATP5MF, OGDH, SPDL1, IFITM1, MRC2, DNASE2, ADGRE2, ZNF740, RPS24, RMI2, ARID3B, TMEM238, S100A7, CAP1, MAP4K1, SIN3A, TOR4A, EIF3D, PIK3AP1, PPARD, LSS, GPX7, TTC4, MRPL16, USP8, SYNJ2, RBM23, SAP30, RBM15, GAR1, MLLT1, ATP6V1A, OSBPL11, MIER1, KPNA2, CDK6, COX6B1, NCSTN, ACOX3, SPR, CPLANE1, EED, RANBP10, VAV2, ORC5, NDUFA2, TAF15, ECHDC1, DNAJC8, RPP38, DTX3L, CMTM7, MED16, SLC25A10, PSMA3, PGM2, ZBTB7A, TOR1AIP2, CRAT, MDC1, CRK, CUX1, HDHD5, NCOA5, PRMT1, TUSC1, AGFG1, MRPS11, ASF1A, NDOR1, MAP3K20, PYGL, KDM1B, HPGDS, TMEM14B, RWDD3, SYNCRIP, IMMT, NIPBL, KDELR1, EDC3, SRFBP1, KRIT1, RRP9, TAP2, GMFG, WAC, GEMIN7, COPB2, GBF1, HSPD1, SIRT5, G6PD, POLDIP3, IBA57, DYNLL2, SCCPDH, GSTP1, RNASEL, ATRX, RILPL2, GLYR1, ELAVL2, FERMT3, GTF3C6, CEBPB, FASN, MRPS5, PTGS1, ATF7, MRPL47, FGFR1OP2, PHC2, RAB39B, ASCC3, NHLRC2, MOGS, WDFY4, SEC24B, SUGP2, TNIP1, PDIA3, DDX54, TTC39B, ENO3, C1orf35, TOR1B, RCHY1, SMNDC1, TERF1, ERGIC1, PPP1R3E, NEIL2, MAD2L1, DNAJC25, MRGBP, SCRN2, U2SURP, C19orf53, SLIRP, GBE1, TMEM242, DLGAP5, GON7, AP5B1, COMT, SFMBT2, NAE1, PPP1R14C, U2AF2, C2orf69, EPM2AIP1, NABP1, SUMO2, NARF, METTL15, ATP5ME, ASNS, CTCF, SURF4, CTNND1, UBR2, EPB41, SRSF8, U2AF1L4, RSRC2, ZNF581, NDUFV3, STN1, CD74, PIGT, FKBP7, INF2, YRDC, SFT2D3, TXNDC9, DNTTIP2, CASP3, RASA2, ACOT11, DCTN1, RPL10, GCSAML, BST2, HOOK2, PQBP1, ITPR2, TRAPPC9, DUT, LMBRD1, POLR1E, PPP1R18, MYO18A, ACOT7, BAG4, TMEM192, SCRN3, SFT2D1, ARHGAP25, PARG, CMC4, TMEM69, UTP3, THAP11, MCAT, PPHLN1, PDS5B, ARHGEF2, POLR2M, NEDD4, PXK, STAU1, NARS1, RAB39A, CD2AP, CENPB, CENPA, DNAJB11, TAMM41, MRPL40, ECE2, KBTBD11, SRSF3, LSM2, PABPC4L, TIGAR, RPLP1, MSI2, AVEN, SDHAF3, TFCP2, MYCBP2, LIG3, UBTF, USP7, TCERG1, RTN4, ALKBH4, NPM3, ASH2L, PPAN, GNG7, CAPN15, PAK4, RABGAP1L, ARR3, H2BC13, MED10, CUL3, ARMC8, TMEM223, B3GAT3, ZNF207, DDHD1, MTMR12, GTF2B, TRMT1, DGLUCY, KGD4, RBM39, HABP2, PREP, PPP1R14B, PTPA, PDHA1, IPO5, RANBP1, PRKACG, LRRC14B, ATP5F1D, ATP2A3, ATP1A1, TMOD1, CCDC71, KNTC1, ORAI1, SWAP70, INTS15, UQCC3, SNRPD3, NIT1, APTX, PPIP5K1, MDP1, TAPT1, MRPS6, HAX1, TBC1D4, SDCBP, MOB3A, DDX28, FRA10AC1, CNBP, TRPC4AP, DUSP19, DAZAP1, SMARCE1, MARCKSL1, RAVER2, ARID2, PRKCI, SMN1, ERLEC1, LGALS1, H2AZ2, LNPEP, SPRYD7, MFF, MAPRE2, WDR48, TPR

Column: PMIC-17-na.nxml--Gene_names
Caption: Workflow for the verification of potential candidates by SRM. Two cell populations of KG**1**  List of the 66 selected candidates from Shotgun analysis for the SRM measurement. Selected proteins are involved in the cell cycle apoptosis, transcription DNA repair, and stress response and chromosome organizationAENPMAIP1BAXBCL2BIDBIKBIRC3GADD45BNFKBIAMCL1PHLDA3SIVA1PCDHAC2CCNB1CDC7CDK1CDKN1ACDKN1BRAD9BKIFC1PSRC1NAE1TUBA1ABTG2MORF4L1MORF4L2MRFAP1MRGBPKIAA0101ANKRA2IL32LFNGPDRG1HSP90AHSP90BCHSPA1AHSPA1BHSPA1LHSP90AA2PHSP90AA4PHSP90AA1HSPB1DNAJB1KBRAS1KBRAS2E2F7MAFFNFKB1NFKB2P53PSMA1PSMA2PSMA3PSMA4PSMA5PSMA6PSMA7PSMB10PSMB5PSMB6PSMB7PSMB8PSMB9PSME1PSME2PSME3
Genes (62): PSMA1, CDC7, TUBA1A, PSMB7, AEN, MRFAP1, BCL2, PSMA7, PSMB9, CDKN1A, MORF4L1, PSMB10, CDKN1B, NKIRAS2, KIFC1, PSMB8, BID, PSMB5, PSMB6, PSMA6, E2F7, MRGBP, HSPA1L, PCLAF, PHLDA3, GADD45B, HSP90AA1, PMAIP1, LFNG, MORF4L2, DNAJB1, NFKB1, RAD9B, PCDHAC2, MAFF, BAX, TP53, PSMA2, PSME1, PSRC1, NFKBIA, NKIRAS1, PSMA4, PDRG1, HSPA1A, BIK, NAE1, HSPB1, NFKB2, CCNB1, PSME2, PSMA5, MCL1, BIRC3, SIVA1, PSME3, HSPA1B, CDK1, IL32, ANKRA2, PSMA3, BTG2
